Gene lists read by software from the paper's tables and supplementary files (Rummagene). Names were converted to human gene symbols, whatever the organism studied; row order is not kept.

Genes (10): ADGRV1, CDH23, GJB2, MYO15A, OTOF, OTOG, OTOGL, SLC26A4, TMIE, USH2A
Column: jiao-20-4-312.nxml-Table_1-Unnamed_3

Genes (8): GJB2, LHFPL5, MARVELD2, MYO7A, SLC26A4, TECTA, TMC1, TMIE
Column: jiao-20-4-312.nxml-Table_3-Gene

Genes (16): CDH23, COL11A2, GJB2, KCNQ1, MARVELD2, MITF, MSRB3, MYO7A, OTOF, OTOG, POU3F4, PTPRQ, RDX, SMPX, TECTA, USH2A
Column: jiao-20-4-312.nxml-Table_4-Unnamed_3

Paper: PMC11363168
